Source: Rummagene, which extracts columns of genes from supplementary tables. Genes are given as human symbols even where the study used another organism, and not in the table's order.

Genes (13): DIO1 DIO2 DIO3 GPX1 GPX2 GPX3 GPX4 GPX6 MSRB1 SEPHS2 TXNRD1 TXNRD2 TXNRD3
Column: biomolecules-12-01581.nxml--Selenoprotein
Caption: cellular impacts on metabolic pathways of glucose [86], GSH [82], and lipid metabolism [87]. **Table 1**  Selenoproteins and their regulation (↑ upregulation, ↓ downregulation) and prognostic value in cancer [123,124]DIO1DIO2DIO3GPX1GPX2GPX3GPX4GPX6MSRB1Selenoprotein FSelenoprotein HSelenoprotein ISelenoprotein KSelenoprotein MSelenoprotein NSelenoprotein OSelenoprotein PSelenoprotein SSelenoprotein TSelenoprotein VSelenoprotein WSEPHS2TXNRD1TXNRD2TXNRD3

Paper: PMC9687593
